Source: Rummagene, which extracts columns of genes from supplementary tables. Genes are given as human symbols even where the study used another organism, and not in the table's order.

Genes (140): AAK1, ACVR1, AKT1, AKT2, ARAF, ATR, AURKB, AXL, BCR, BLK, BMPR1A, BMPR2, BRD4, CAMK1D, CAMK2G, CASK, CDC42BPA, CDC42BPB, CDC42BPG, CDK2, CDK4, CDK5, CDK9, CHEK2, CIT, CSK, CSNK1A1, CSNK1D, CSNK1G2, CSNK1G3, CSNK2A1, CSNK2A2, DDR1, DDR2, EGFR, EIF2AK2, EPHA1, EPHA2, EPHA4, EPHA5, EPHB2, EPHB3, EPHB4, ERBB2, ERBB3, FRK, FYN, GAK, GRK2, GRK6, GSK3A, GSK3B, HSPB8, IGF1R, ILK, INSR, JAK1, JAK2, LIMK1, LYN, MAP2K1, MAP2K2, MAP2K3, MAP4K4, MAP4K5, MAPK1, MAPK13, MAPK14, MAPK15, MAPK3, MAPKAPK3, MARK2, MARK3, MERTK, MET, MINK1, MST1R, MTOR, MYLK, NEK6, NEK9, NPR2, NRBP1, OXSR1, PAK1, PAK2, PAK4, PAK6, PBK, PDGFRB, PHKG2, PIK3R4, PKN1, PKN2, PLK1, PRKAA1, PRKACA, PRKCA, PRKCD, PRKCI, PRKDC, PTK2, ROCK1, ROCK2, RPS6KA1, RPS6KA3, RPS6KB1, SCYL1, SCYL2, SLK, SMG1, SRC, SRPK2, STK10, STK11, STK16, STK24, STK25, STK26, STK3, STK38, STK39, STRADA, TAOK1, TAOK2, TAOK3, TBK1, TGFBR1, TGFBR2, TNIK, TP53RK, TRIM28, TRIM33, TRIO, TRRAP, TTN, TYK2, VRK1, WNK1, YES1
Column: JEV-3-25657-s002.xlsx-Sheet1-SUPPLEMENTARY_TABLE_1
Caption: Analysis of AKT and ERK1/2 protein kinases in extracellular vesicles isolated from blood of patients with cancer  Click here for additional data file

Genes (81): ATR, AURKB, AXL, BMPR1A, CAMK2G, CASK, CDC42BPA, CDC42BPB, CDC42BPG, CDK9, CHEK2, CIT, CSK, CSNK1D, CSNK1G2, DDR1, DDR2, EIF2AK2, EPHA1, EPHA2, EPHA4, EPHB3, EPHB4, FRK, FYN, GAK, GRK2, GSK3A, GSK3B, HSPB8, IGF1R, ILK, INSR, JAK1, LYN, MAP2K1, MAP4K4, MAPK1, MAPK13, MAPK3, MARK2, MERTK, MET, MINK1, MST1R, MTOR, MYLK, NPR2, OXSR1, PAK4, PBK, PIK3R4, PKN1, PLK1, PRKAA1, PRKACA, PRKCD, PRKCI, PRKDC, PTK2, ROCK1, ROCK2, RPS6KA1, RPS6KB1, SCYL2, SLK, SRPK2, STK10, STK11, STK16, STRADA, TAOK3, TNIK, TP53RK, TRIM28, TRIO, TRRAP, TTN, VRK1, WNK1, YES1
Column: JEV-3-25657-s002.xlsx-Sheet1-Unnamed_1
Caption: Analysis of AKT and ERK1/2 protein kinases in extracellular vesicles isolated from blood of patients with cancer  Click here for additional data file

Genes (32): AKT1, AKT2, AXL, BLK, CSK, DDR1, DDR2, EGFR, EPHA1, EPHA2, EPHA4, EPHA5, EPHB2, EPHB3, EPHB4, ERBB2, ERBB3, FRK, FYN, IGF1R, INSR, JAK1, JAK2, LYN, MERTK, MET, MST1R, MTOR, PTK2, SRC, TYK2, YES1
Column: JEV-3-25657.nxml--Kinase
Caption: as well as non-receptor tyrosine kinases were present (SRC, JAK1, FAK, YES1) in EVs (**Table I**)  Overview of average spectral counts for the tyrosine kinases detected in extracellular vesicle samples from different cell linesAXLBLKCSKDDR1DDR2EGFREPHA1EPHA2EPHA4EPHA5EPHB2EPHB3EPHB4ERBB2ERBB3FRKFYNIGF1RINSRJAK1JAK2LYNMERTKMETMST1RPDGRFBPTK2SRCTYK2YES1AKT1aAKT2aMTORaERK1 (MAPK3)aERK2 (MAPK1)a

Paper: PMC4261239
